Paper: PMC11655975
Source: Rummagene, which extracts columns of genes from supplementary tables. Genes are given as human symbols even where the study used another organism, and not in the table's order.

Column: 41420_2024_Article_2266.nxml-Table_1-Regulator
Genes (25): ALKBH5, ANKRD22, AOC1, E2F7, FTO, HNRNPA2B1, HNRNPC, HNRNPK, IGF2BP1, IGF2BP2, IGF2BP3, METTL14, METTL3, NOTCH3, OTUB1, PTGS2, TNKS, TRIM11, VIRMA, WTAP, YTHDC1, YTHDC2, YTHDF2, YTHDF3, ZNF750
